Gene lists read by software from the paper's tables and supplementary files (Rummagene). Names were converted to human gene symbols, whatever the organism studied; row order is not kept.

Genes (939): ABCC4, ACKR1, ACKR2, ACKR3, ACKR4, ACO1, ACTA1, ACTG1, ACVR1B, ACVR1C, ACVR2A, ACVR2B, ACVRL1, ADA2, ADAR, ADCYAP1R1, ADIPOQ, ADIPOR1, ADIPOR2, ADM, ADM2, ADRB1, ADRB2, AEN, AGER, AGT, AGTR1, AGTR2, AHNAK, AIMP1, AKT1, AKT2, AKT3, ALB, AMH, AMHR2, ANGPT1, ANGPT4, ANGPTL1, ANGPTL2, ANGPTL3, ANGPTL4, ANGPTL5, ANGPTL6, ANGPTL7, ANXA6, APLN, APLNR, APOBEC3A, APOBEC3C, APOBEC3F, APOBEC3H, APOH, APOM, AQP9, AR, AREG, ARG2, ARRB1, ARTN, AVPR1A, AVPR1B, AVPR2, AZGP1, AZU1, B2M, BACH2, BCL10, BCL3, BDNF, BECN1, BIRC5, BLNK, BMP1, BMP10, BMP2, BMP3, BMP4, BMP5, BMP6, BMP7, BMP8A, BMP8B, BMPR1A, BMPR1B, BMPR2, BPHL, BPIFA2, BRD8, BST2, BTC, BTK, C3, C3AR1, C5, C5AR1, C5AR2, CACYBP, CALCB, CALCR, CALCRL, CALR, CAMP, CANX, CARD11, CAT, CBL, CBLB, CBLC, CCL11, CCL13, CCL14, CCL15, CCL16, CCL17, CCL18, CCL19, CCL2, CCL20, CCL21, CCL22, CCL23, CCL24, CCL25, CCL26, CCL27, CCL28, CCL3, CCL3L1, CCL4, CCL4L1, CCL4L2, CCL5, CCL7, CCL8, CCR1, CCR10, CCR3, CCR4, CCR5, CCR6, CCR7, CCR8, CCR9, CCRL2, CD14, CD1A, CD1B, CD1C, CD1D, CD1E, CD247, CD28, CD320, CD4, CD40, CD40LG, CD70, CD74, CD79A, CD79B, CD81, CD86, CD8A, CD8B, CDH1, CDK4, CDNF, CER1, CGB7, CHGA, CHGB, CHIT1, CHP1, CHP2, CHUK, CKLF, CLCF1, CLDN4, CLEC11A, CMA1, CMKLR1, CMTM1, CMTM2, CMTM3, CMTM4, CMTM5, CMTM6, CMTM7, CMTM8, CNTF, CNTFR, CORT, CREB1, CRHR1, CRHR2, CRIM1, CRIPTO, CRLF1, CRLF2, CRLF3, CRP, CSF1, CSF1R, CSF2, CSF2RA, CSF2RB, CSF3, CSF3R, CSK, CSPG5, CSRP1, CTF1, CTLA4, CTSB, CTSE, CTSG, CTSL, CTSS, CX3CL1, CX3CR1, CXCL1, CXCL10, CXCL11, CXCL12, CXCL13, CXCL14, CXCL16, CXCL17, CXCL2, CXCL3, CXCL5, CXCL6, CXCL8, CXCL9, CXCR1, CXCR2, CXCR3, CXCR4, CXCR5, CXCR6, CYBB, CYLD, CYSLTR1, CYSLTR2, DAXX, DCK, DDX17, DEFA3, DEFB1, DES, DHX58, DKK1, DLL4, DMBT1, DUOX2, EBI3, ECD, EDN1, EDN2, EDN3, EDNRA, EDNRB, EED, EGF, EGFR, EIF2AK2, ELAVL1, ELN, ENDOU, ENG, EPGN, EPO, EPOR, EREG, ESM1, ESR1, ESR2, ESRRA, ESRRB, ESRRG, F2R, F2RL1, FAM3B, FAM3C, FAM3D, FASLG, FCER1G, FCGR3A, FCGR3B, FCGRT, FCN2, FGA, FGF1, FGF10, FGF11, FGF12, FGF13, FGF14, FGF17, FGF18, FGF2, FGF20, FGF5, FGF7, FGF8, FGF9, FGFR1, FGFR2, FGFR3, FGFR4, FGFRL1, FGR, FIGNL2, FLT1, FLT3, FLT3LG, FLT4, FOS, FPR1, FPR2, FSHR, FURIN, FYN, GAL, GBP2, GCGR, GDF10, GDF11, GDF15, GDF3, GDF5, GDF6, GDF7, GDF9, GDNF, GFAP, GH1, GHR, GHRHR, GHRL, GHSR, GIPR, GLP1R, GLP2R, GMFB, GMFG, GNAI1, GNLY, GNRH1, GNRH2, GNRHR, GPER1, GPHA2, GPI, GPR17, GPR33, GRB2, GREM1, GREM2, GRK2, GRN, GRP, HAMP, HBEGF, HCK, HDAC1, HDGF, HDGFL3, HFE, HGF, HMGB1, HMOX1, HNF4A, HNF4G, HRAS, HRG, HSPA1A, HSPA1B, HSPA1L, HSPA2, HSPA4, HSPA5, HSPA6, HTR1A, HTR3A, ICAM1, ICAM2, ICOS, IDO1, IFIH1, IFNA5, IFNA8, IFNAR1, IFNAR2, IFNB1, IFNE, IFNG, IFNGR1, IFNGR2, IFNL1, IFNLR1, IGF1, IGF1R, IGF2, IGF2R, IKBKB, IKBKE, IKBKG, IL10, IL10RA, IL10RB, IL11, IL11RA, IL12A, IL12B, IL12RB1, IL12RB2, IL13, IL13RA1, IL13RA2, IL15, IL15RA, IL16, IL17B, IL17D, IL17RA, IL17RB, IL17RC, IL17RD, IL17RE, IL18, IL18R1, IL18RAP, IL1A, IL1B, IL1R1, IL1R2, IL1RAP, IL1RN, IL2, IL20RA, IL20RB, IL21, IL21R, IL22RA1, IL22RA2, IL23A, IL23R, IL27, IL27RA, IL2RA, IL2RB, IL2RG, IL31RA, IL32, IL33, IL33R, IL34, IL36G, IL36R, IL37, IL3RA, IL4R, IL5RA, IL6, IL6R, IL6ST, IL7, IL7R, IL9R, ILK, INHA, INHBA, INHBB, INHBC, INHBE, INSL3, INSR, IREB2, IRF1, IRF5, IRF7, IRF9, ISG15, ISG20, ISG20L2, ITGAL, ITGAV, ITGB2, JAG1, JAG2, JAK1, JAK2, JUN, JUND, KCNH2, KDR, KIR2DL1, KIR2DL3, KIR2DL4, KIR3DL1, KIR3DL2, KITLG, KL, KLKB1, KLRC1, KLRC2, KLRC3, KLRD1, KLRK1, KNG1, KRAS, LANCL1, LAT, LCK, LCP2, LEFTY1, LEFTY2, LEP, LEPR, LGR4, LGR5, LGR6, LHB, LHCGR, LIF, LIFR, LIMS1, LMBR1, LRP1, LRSAM1, LTA, LTB, LTB4R, LTB4R2, LTBP1, LTBP2, LTBP3, LTBP4, LTBR, LYN, LYZ, MALT1, MANF, MAP2K1, MAP2K2, MAP3K14, MAP3K8, MAPK1, MAPK14, MAPK3, MAPK8, MAPT, MARCO, MASP1, MASP2, MC1R, MC4R, MCHR1, MDK, MET, MIA, MIF, MLNR, MMP9, MPL, MPO, MR1, MSR1, MSTN, MTNR1A, MUC4, MX2, MYDGF, NAMPT, NCR1, NCR3, NDP, NDRG1, NEDD4, NENF, NEO1, NFAT5, NFATC1, NFATC2, NFATC3, NFATC4, NFKB1, NFKBIA, NFKBIB, NFKBIE, NFKBIZ, NGF, NGFR, NLRX1, NMB, NMBR, NOD1, NODAL, NOS1, NOS2, NOX5, NPFF, NPPC, NPR1, NPR3, NR0B1, NR0B2, NR1D1, NR1D2, NR1H2, NR1H3, NR1H4, NR1I2, NR1I3, NR2C1, NR2C2, NR2E1, NR2E3, NR2F1, NR2F2, NR2F6, NR3C1, NR3C2, NR4A1, NR4A2, NR4A3, NR5A2, NR6A1, NRAS, NRG1, NRG2, NRG3, NRG4, NRP1, NRP2, NRTN, NTF3, NTS, NUDT6, OAS1, OGFR, OGN, OLR1, OPRL1, ORM1, OSGIN1, OSM, OSMR, OSTN, OXT, OXTR, PAK1, PCSK1, PCSK2, PDCD1, PDF, PDGFA, PDGFB, PDGFC, PDGFD, PDGFRA, PDGFRB, PDGFRL, PDIA3, PDK1, PENK, PF4, PF4V1, PGC, PGF, PGR, PGRMC2, PIK3CA, PIK3CB, PIK3CD, PIK3CG, PIK3R1, PIK3R2, PIK3R3, PIK3R5, PLA2G2A, PLAU, PLAUR, PLCG1, PLCG2, PLSCR1, PLXNA1, PLXNA2, PLXNA3, PLXNA4, PLXNB1, PLXNB2, PLXNB3, PLXNC1, PLXND1, PMCH, PML, PNOC, POMC, PPARA, PPARD, PPARG, PPBP, PPIA, PPP3CA, PPP3CB, PPP3CC, PPP3R1, PPP4C, PRDX1, PRDX2, PRKCQ, PRLR, PROC, PROK1, PROK2, PRTN3, PSPN, PTAFR, PTGDR, PTGDR2, PTGDS, PTGER1, PTGER2, PTGER3, PTGER4, PTGFR, PTGS2, PTH1R, PTH2R, PTHLH, PTK2, PTK2B, PTN, PTPN11, PTPN6, PTX3, RABEP1, RABEP2, RAC1, RAC2, RAC3, RARA, RARB, RARG, RASGRP1, REG1A, RELA, RETN, RLN1, RLN2, RNASE2, RNASE3, RNASEL, ROBO1, ROBO2, ROBO3, RORA, RORB, RORC, RSAD2, RXFP1, RXFP2, RXRA, RXRB, RXRG, S100A6, S1PR1, S1PR2, SAA1, SAA2, SBDS, SCG2, SCGB3A1, SCT, SCTR, SDC1, SDC2, SDC3, SDC4, SECTM1, SEMA3A, SEMA3B, SEMA3C, SEMA3D, SEMA3E, SEMA3F, SEMA3G, SEMA4A, SEMA4B, SEMA4C, SEMA4D, SEMA4F, SEMA4G, SEMA5A, SEMA5B, SEMA6A, SEMA6B, SEMA6C, SEMA6D, SEMA7A, SERPINA3, SH3BP2, SHC1, SHC2, SHC3, SHC4, SKIC2, SLC11A1, SLC29A3, SLIT1, SLIT2, SOCS1, SOCS3, SOD1, SORT1, SOS1, SOS2, SP1, SPINK5, SPP1, SRC, SST, SSTR1, SSTR2, SSTR5, STAB2, STAT1, STAT3, STC1, STC2, SYK, SYTL1, TAC1, TACR1, TANK, TBK1, TCF7L2, TEK, TFR2, TFRC, TG, TGFA, TGFB1, TGFB2, TGFB3, TGFBR1, TGFBR2, TGFBR3, THPO, THRA, THRB, TIE1, TK2, TKFC, TLR1, TLR3, TLR7, TLR8, TMPRSS6, TNC, TNF, TNFAIP3, TNFRSF10A, TNFRSF10B, TNFRSF10C, TNFRSF10D, TNFRSF11A, TNFRSF11B, TNFRSF12A, TNFRSF13B, TNFRSF13C, TNFRSF14, TNFRSF17, TNFRSF18, TNFRSF19, TNFRSF1A, TNFRSF1B, TNFRSF21, TNFRSF25, TNFRSF4, TNFRSF6B, TNFRSF8, TNFRSF9, TNFSF10, TNFSF11, TNFSF12, TNFSF13, TNFSF13B, TNFSF14, TNFSF15, TNFSF18, TNFSF4, TNFSF8, TNFSF9, TOR2A, TPM2, TPT1, TRAF3, TRIM22, TRIM27, TRIM5, TSHR, TSLP, TUBB3, TXK, TXLNA, TYK2, TYMP, TYROBP, UCN, UCN2, UCN3, UNC93B1, UTS2, UTS2B, VAV1, VAV2, VAV3, VCAM1, VDR, VEGFA, VEGFB, VEGFC, VEGFD, VGF, VIM, VIP, VIPR1, VIPR2, VTN, WNT5A, XCL1, XCL2, XCR1, ZAP70, ZYX
Column: Table_2.xlsx-sheet1-Unnamed_1
Caption: IMmotion151 cohort, 942 immune-related genes were identified and further subjected to WGCNA analysis ( **Supplementary Table 2**)  Click here for additional data file

Genes (1375): A2M, ABCC4, ACKR1, ACKR2, ACKR3, ACKR4, ACO1, ACTA1, ACTG1, ACVR1B, ACVR1C, ACVR2A, ACVR2B, ACVRL1, ADA2, ADAR, ADCYAP1R1, ADIPOQ, ADIPOR1, ADIPOR2, ADM, ADM2, ADRB1, ADRB2, ADRM1, AEN, AGER, AGRP, AGT, AGTR1, AGTR2, AHNAK, AIMP1, AKT1, AKT2, AKT3, ALB, AMBN, AMELX, AMH, AMHR2, ANGPT1, ANGPT4, ANGPTL1, ANGPTL2, ANGPTL3, ANGPTL4, ANGPTL5, ANGPTL6, ANGPTL7, ANOS1, ANXA6, AP3B1, APLN, APLNR, APOBEC3A, APOBEC3C, APOBEC3F, APOBEC3G, APOBEC3H, APOD, APOH, APOM, AQP9, AR, ARAF, AREG, ARG2, ARRB1, ARTN, AVP, AVPR1A, AVPR1B, AVPR2, AZGP1, AZU1, B2M, BACH2, BCL10, BCL3, BDNF, BECN1, BID, BIRC5, BLNK, BMP1, BMP10, BMP15, BMP2, BMP3, BMP4, BMP5, BMP6, BMP7, BMP8A, BMP8B, BMPR1A, BMPR1B, BMPR2, BPHL, BPI, BPIFA1, BPIFA2, BPIFA3, BPIFB1, BPIFB2, BPIFB3, BPIFB4, BPIFB6, BPIFC, BRAF, BRD8, BST2, BTC, BTK, C3, C3AR1, C5, C5AR1, C5AR2, C8G, CACYBP, CALCA, CALCB, CALCR, CALCRL, CALR, CAMP, CANX, CARD11, CASP3, CAT, CBL, CBLB, CBLC, CCK, CCL1, CCL11, CCL13, CCL14, CCL15, CCL16, CCL17, CCL18, CCL19, CCL2, CCL20, CCL21, CCL22, CCL23, CCL24, CCL25, CCL26, CCL27, CCL28, CCL3, CCL3L1, CCL3L3, CCL4, CCL4L1, CCL4L2, CCL5, CCL7, CCL8, CCN1, CCN2, CCN3, CCR1, CCR10, CCR3, CCR4, CCR5, CCR6, CCR7, CCR8, CCR9, CCRL2, CD14, CD19, CD1A, CD1B, CD1C, CD1D, CD1E, CD209, CD22, CD244, CD247, CD28, CD320, CD3D, CD3E, CD3G, CD4, CD40, CD40LG, CD48, CD70, CD72, CD74, CD79A, CD79B, CD81, CD86, CD8A, CD8B, CDC42, CDH1, CDK4, CDNF, CELA1, CER1, CETP, CGA, CGB1, CGB2, CGB3, CGB5, CGB7, CGB8, CHGA, CHGB, CHIT1, CHP1, CHP2, CHUK, CIITA, CKLF, CLCF1, CLDN4, CLEC11A, CLEC4M, CMA1, CMKLR1, CMTM1, CMTM2, CMTM3, CMTM4, CMTM5, CMTM6, CMTM7, CMTM8, CNTF, CNTFR, COLEC10, COLEC12, CORT, CR2, CRABP1, CRABP2, CREB1, CRH, CRHR1, CRHR2, CRIM1, CRIPTO, CRIPTO3, CRLF1, CRLF2, CRLF3, CRP, CSF1, CSF1R, CSF2, CSF2RA, CSF2RB, CSF3, CSF3R, CSH1, CSH2, CSHL1, CSK, CSPG5, CSRP1, CST4, CTF1, CTLA4, CTSB, CTSE, CTSG, CTSL, CTSS, CX3CL1, CX3CR1, CXCL1, CXCL10, CXCL11, CXCL12, CXCL13, CXCL14, CXCL16, CXCL17, CXCL2, CXCL3, CXCL5, CXCL6, CXCL8, CXCL9, CXCR1, CXCR2, CXCR3, CXCR4, CXCR5, CXCR6, CYBB, CYLD, CYSLTR1, CYSLTR2, DAXX, DCD, DCK, DDX17, DEFA1, DEFA1B, DEFA3, DEFA4, DEFA5, DEFA6, DEFB1, DEFB103A, DEFB103B, DEFB104A, DEFB104B, DEFB105A, DEFB105B, DEFB106A, DEFB106B, DEFB107A, DEFB107B, DEFB108B, DEFB110, DEFB112, DEFB113, DEFB114, DEFB115, DEFB116, DEFB118, DEFB119, DEFB121, DEFB123, DEFB124, DEFB125, DEFB126, DEFB127, DEFB128, DEFB129, DEFB130A, DEFB130B, DEFB131A, DEFB131B, DEFB132, DEFB134, DEFB135, DEFB136, DEFB4A, DEFB4B, DES, DHX58, DKK1, DLL4, DMBT1, DUOX1, DUOX2, EBI3, ECD, ECPAS, EDN1, EDN2, EDN3, EDNRA, EDNRB, EED, EGF, EGFR, EIF2AK2, ELANE, ELAVL1, ELN, ENDOU, ENG, EPGN, EPO, EPOR, EPPIN, ERAP1, ERAP2, EREG, ESM1, ESR1, ESR2, ESRRA, ESRRB, ESRRG, F2R, F2RL1, FABP12, FABP2, FABP3, FABP4, FABP5, FABP6, FABP7, FABP9, FAM3B, FAM3C, FAM3D, FAS, FASLG, FCER1G, FCGR2B, FCGR3A, FCGR3B, FCGRT, FCN2, FGA, FGF1, FGF10, FGF11, FGF12, FGF13, FGF14, FGF16, FGF17, FGF18, FGF19, FGF2, FGF20, FGF21, FGF22, FGF23, FGF3, FGF4, FGF5, FGF6, FGF7, FGF8, FGF9, FGFR1, FGFR2, FGFR3, FGFR4, FGFRL1, FGR, FIGNL2, FLT1, FLT3, FLT3LG, FLT4, FOS, FPR1, FPR2, FSHB, FSHR, FURIN, FYN, GAL, GALP, GALR2, GALR3, GAST, GBP2, GCG, GCGR, GDF1, GDF10, GDF11, GDF15, GDF2, GDF3, GDF5, GDF6, GDF7, GDF9, GDNF, GFAP, GH1, GH2, GHR, GHRH, GHRHR, GHRL, GHSR, GIP, GIPR, GKN1, GLP1R, GLP2R, GMFB, GMFG, GNAI1, GNLY, GNRH1, GNRH2, GNRHR, GPER1, GPHA2, GPHB5, GPI, GPR17, GPR32, GPR33, GRAP2, GRB2, GREM1, GREM2, GRK2, GRN, GRP, GSK3B, GUCA2A, GZMB, HAMP, HBEGF, HCK, HCST, HDAC1, HDGF, HDGFL3, HFE, HGF, HJV, HLA-A, HLA-B, HLA-C, HLA-DMA, HLA-DMB, HLA-DOA, HLA-DOB, HLA-DPA1, HLA-DPB1, HLA-DQA1, HLA-DQA2, HLA-DQB1, HLA-DRA, HLA-DRB1, HLA-DRB3, HLA-DRB4, HLA-DRB5, HLA-E, HLA-F, HLA-G, HMGB1, HMOX1, HNF4A, HNF4G, HRAS, HRG, HSP90AA1, HSP90AB1, HSPA1A, HSPA1B, HSPA1L, HSPA2, HSPA4, HSPA5, HSPA6, HSPA8, HTN1, HTN3, HTR1A, HTR3A, HTR3B, HTR3C, HTR3D, HTR3E, IAPP, ICAM1, ICAM2, ICOS, IDO1, IFI30, IFIH1, IFITM1, IFNA1, IFNA10, IFNA13, IFNA14, IFNA16, IFNA17, IFNA2, IFNA21, IFNA4, IFNA5, IFNA6, IFNA7, IFNA8, IFNAR1, IFNAR2, IFNB1, IFNE, IFNG, IFNGR1, IFNGR2, IFNK, IFNL1, IFNL2, IFNL3, IFNLR1, IFNW1, IGF1, IGF1R, IGF2, IGF2R, IGH, IGK, IGL, IKBKB, IKBKE, IKBKG, IL10, IL10RA, IL10RB, IL11, IL11RA, IL12A, IL12B, IL12RB1, IL12RB2, IL13, IL13RA1, IL13RA2, IL15, IL15RA, IL16, IL17A, IL17B, IL17C, IL17D, IL17F, IL17RA, IL17RB, IL17RC, IL17RD, IL17RE, IL18, IL18R1, IL18RAP, IL19, IL1A, IL1B, IL1R1, IL1R2, IL1RAP, IL1RN, IL2, IL20, IL20RA, IL20RB, IL21, IL21R, IL22, IL22RA1, IL22RA2, IL23A, IL23R, IL24, IL25, IL26, IL27, IL27RA, IL2RA, IL2RB, IL2RG, IL3, IL31, IL31RA, IL32, IL33, IL33R, IL34, IL36A, IL36B, IL36G, IL36R, IL36RN, IL37, IL38, IL3RA, IL4, IL4R, IL5, IL5RA, IL6, IL6R, IL6ST, IL7, IL7R, IL9, IL9R, ILK, INHA, INHBA, INHBB, INHBC, INHBE, INPP5D, INS, INS-IGF2, INSL3, INSL4, INSL5, INSL6, INSR, IREB2, IRF1, IRF3, IRF5, IRF7, IRF9, ISG15, ISG20, ISG20L2, ITGAL, ITGAV, ITGB2, ITK, JAG1, JAG2, JAK1, JAK2, JUN, JUND, KCNH2, KDR, KIR2DL1, KIR2DL2, KIR2DL3, KIR2DL4, KIR2DL5A, KIR2DS1, KIR2DS3, KIR2DS4, KIR2DS5, KIR3DL1, KIR3DL2, KIR3DL3, KITLG, KL, KLKB1, KLRC1, KLRC2, KLRC3, KLRC4, KLRD1, KLRK1, KNG1, KRAS, LACRT, LALBA, LANCL1, LAT, LBP, LCK, LCN1, LCN10, LCN12, LCN15, LCN2, LCN6, LCN8, LCN9, LCNL1, LCP2, LEAP2, LECT2, LEFTY1, LEFTY2, LEP, LEPR, LGMN, LGR4, LGR5, LGR6, LHB, LHCGR, LIF, LIFR, LILRB3, LIMS1, LMBR1, LMBR1L, LOC102723407, LOC102724971, LPA, LRP1, LRSAM1, LTA, LTB, LTB4R, LTB4R2, LTBP1, LTBP2, LTBP3, LTBP4, LTBR, LTF, LYN, LYZ, MALT1, MANF, MAP2K1, MAP2K2, MAP3K14, MAP3K8, MAPK1, MAPK14, MAPK3, MAPK8, MAPT, MARCO, MASP1, MASP2, MAVS, MBL2, MC1R, MC2R, MC3R, MC4R, MCHR1, MCHR2, MDK, MET, MIA, MICA, MICB, MIF, MLN, MLNR, MMP12, MMP9, MPL, MPO, MR1, MSR1, MSTN, MTNR1A, MTNR1B, MUC4, MUC5AC, MX1, MX2, MYDGF, NAMPT, NCK1, NCK2, NCOR2, NCR1, NCR2, NCR3, NDP, NDRG1, NEDD4, NENF, NEO1, NFAT5, NFATC1, NFATC2, NFATC3, NFATC4, NFKB1, NFKBIA, NFKBIB, NFKBIE, NFKBIZ, NFYA, NFYB, NFYC, NGF, NGFR, NLRX1, NMB, NMBR, NOD1, NOD2, NODAL, NOS1, NOS2, NOX1, NOX3, NOX4, NOX5, NPFF, NPPA, NPPB, NPPC, NPR1, NPR3, NPY, NR0B1, NR0B2, NR1D1, NR1D2, NR1H2, NR1H3, NR1H4, NR1I2, NR1I3, NR2C1, NR2C2, NR2E1, NR2E3, NR2F1, NR2F2, NR2F6, NR3C1, NR3C2, NR4A1, NR4A2, NR4A3, NR5A1, NR5A2, NR6A1, NRAS, NRG1, NRG2, NRG3, NRG4, NRP1, NRP2, NRTN, NTF3, NTF4, NTS, NUDT6, OAS1, OASL, OBP2A, OBP2B, OGFR, OGN, OLR1, OPRD1, OPRK1, OPRL1, OPRM1, ORM1, ORM2, OSGIN1, OSM, OSMR, OSTN, OXT, OXTR, PAEP, PAK1, PAK2, PAK3, PAK4, PAK5, PAK6, PCSK1, PCSK2, PDCD1, PDF, PDGFA, PDGFB, PDGFC, PDGFD, PDGFRA, PDGFRB, PDGFRL, PDIA2, PDIA3, PDK1, PDYN, PENK, PF4, PF4V1, PGC, PGF, PGLYRP1, PGLYRP2, PGLYRP3, PGLYRP4, PGR, PGRMC2, PI15, PI3, PIK3CA, PIK3CB, PIK3CD, PIK3CG, PIK3R1, PIK3R2, PIK3R3, PIK3R5, PLA2G2A, PLAAT4, PLAU, PLAUR, PLCG1, PLCG2, PLSCR1, PLTP, PLXNA1, PLXNA2, PLXNA3, PLXNA4, PLXNB1, PLXNB2, PLXNB3, PLXNC1, PLXND1, PMCH, PML, PMP2, PNOC, POMC, PPARA, PPARD, PPARG, PPBP, PPIA, PPP3CA, PPP3CB, PPP3CC, PPP3R1, PPP3R2, PPP4C, PPY, PRDX1, PRDX2, PRF1, PRKCA, PRKCB, PRKCG, PRKCQ, PRL, PRLH, PRLHR, PRLR, PROC, PROCR, PROK1, PROK2, PRTN3, PSMB8, PSMC1, PSMC2, PSMC3, PSMC4, PSMC5, PSMC6, PSMD1, PSMD10, PSMD11, PSMD13, PSMD14, PSMD2, PSMD3, PSMD4, PSMD5, PSMD6, PSMD7, PSMD8, PSME1, PSME2, PSME3, PSPN, PTAFR, PTGDR, PTGDR2, PTGDS, PTGER1, PTGER2, PTGER3, PTGER4, PTGFR, PTGS2, PTH, PTH1R, PTH2, PTH2R, PTHLH, PTK2, PTK2B, PTN, PTPN11, PTPN6, PTPRC, PTX3, PYY, QRFP, R3HDML, RABEP1, RABEP2, RAC1, RAC2, RAC3, RAET1E, RAET1G, RAET1L, RAF1, RARA, RARB, RARG, RASGRP1, RASGRP3, RBP1, RBP2, RBP4, RBP5, RBP7, REG1A, REG3G, RELA, RELB, RETN, RETNLB, RFX5, RFXANK, RFXAP, RHOA, RIGI, RLN1, RLN2, RLN3, RNASE2, RNASE3, RNASE7, RNASEL, ROBO1, ROBO2, ROBO3, RORA, RORB, RORC, RSAD2, RXFP1, RXFP2, RXFP3, RXRA, RXRB, RXRG, S100A1, S100A10, S100A11, S100A12, S100A13, S100A14, S100A16, S100A2, S100A3, S100A5, S100A6, S100A7, S100A7A, S100A8, S100A9, S100B, S100G, S100P, S100Z, S1PR1, S1PR2, SAA1, SAA2, SBDS, SCG2, SCGB3A1, SCT, SCTR, SDC1, SDC2, SDC3, SDC4, SECTM1, SEM1, SEMA3A, SEMA3B, SEMA3C, SEMA3D, SEMA3E, SEMA3F, SEMA3G, SEMA4A, SEMA4B, SEMA4C, SEMA4D, SEMA4F, SEMA4G, SEMA5A, SEMA5B, SEMA6A, SEMA6B, SEMA6C, SEMA6D, SEMA7A, SEMG1, SEMG2, SEPTIN7, SERPINA3, SERPIND1, SFTPA1, SFTPA2, SFTPD, SH2D1A, SH2D1B, SH3BP2, SHC1, SHC2, SHC3, SHC4, SKIC2, SLC10A2, SLC11A1, SLC22A17, SLC29A3, SLC40A1, SLIT1, SLIT2, SLPI, SLURP1, SOCS1, SOCS3, SOD1, SORT1, SOS1, SOS2, SP1, SPAG11A, SPAG11B, SPINK5, SPP1, SRC, SST, SSTR1, SSTR2, SSTR5, STAB2, STAT1, STAT3, STC1, STC2, STING1, SYK, SYTL1, TAC1, TACR1, TAFA1, TAFA2, TAFA3, TAFA4, TAFA5, TANK, TAP1, TAP2, TAPBP, TAPBPL, TBK1, TCF7L2, TCHHL1, TEC, TEK, TFR2, TFRC, TG, TGFA, TGFB1, TGFB2, TGFB3, TGFBR1, TGFBR2, TGFBR3, THBS1, THPO, THRA, THRB, TIE1, TINAGL1, TK2, TKFC, TLR1, TLR2, TLR3, TLR4, TLR7, TLR8, TMPRSS6, TMSB10, TMSB15A, TMSB15B, TMSB4X, TMSB4Y, TNC, TNF, TNFAIP3, TNFRSF10A, TNFRSF10B, TNFRSF10C, TNFRSF10D, TNFRSF11A, TNFRSF11B, TNFRSF12A, TNFRSF13B, TNFRSF13C, TNFRSF14, TNFRSF17, TNFRSF18, TNFRSF19, TNFRSF1A, TNFRSF1B, TNFRSF21, TNFRSF25, TNFRSF4, TNFRSF6B, TNFRSF8, TNFRSF9, TNFSF10, TNFSF11, TNFSF12, TNFSF13, TNFSF13B, TNFSF14, TNFSF15, TNFSF18, TNFSF4, TNFSF8, TNFSF9, TOR2A, TPM2, TPT1, TRAF3, TRH, TRHR, TRIM22, TRIM27, TRIM5, TRPC4AP, TSHB, TSHR, TSLP, TUBB3, TXK, TXLNA, TYK2, TYMP, TYROBP, UBR1, UBXN1, UCN, UCN2, UCN3, ULBP1, ULBP2, ULBP3, UMODL1, UNC93B1, UTS2, UTS2B, VAV1, VAV2, VAV3, VCAM1, VDR, VEGFA, VEGFB, VEGFC, VEGFD, VGF, VIM, VIP, VIPR1, VIPR2, VTN, WFDC2, WFIKKN1, WNT5A, XCL1, XCL2, XCR1, ZAP70, ZC3HAV1, ZC3HAV1L, ZYX
Column: Table_1.xlsx-GeneList-Supplementary_table_1_Immune-related_genes_based_on_GSEA_analysis
Caption: All immune-related genes from GSEA are listed in **Supplementary Table 1**  Click here for additional data file

Genes (62): ACTBL2, AGR2, ANKRD34B, ARL14EPL, B3GALT5, B4GALNT2, BMP5, C11orf86, CACNG5, CCDC181, CCL3L1, CDHR4, CFTR, CRP, CRYBB2, CTAGE15, CTSE, EEF1A2, ERBB4, ESRP1, FGL1, FOXA1, FYB2, GC, GLYATL2, GOLGA6L2, GPR15, GPR45, GRHL2, HMGCS2, HOXA13, HPR, HSPB3, IGSF5, LHX8, MUC12, NDNF, ODAPH, ORM1, OVCH2, PAGE2B, PAGE5, PLPPR5, PMCH, PWWP3B, RAB25, REN, RGS7, RNF183, ROBO2, SCEL, SEMA3E, SERPINA7, SLC12A1, SPINK2, SPINK5, SYT12, TCEAL2, TMPRSS2, TTR, UNC5D, ZP1
Column: Table_3.xlsx-sheet1-Supplementary_table_3_Differentially_expressed_genes_DEGs_between_responders_and_non-responders_to_atezolizumab_plus_bevacizumab_in_the_IMmotion151_cohort
Caption: of atezolizumab plus bevacizumab (│log2FC│ > 1, P < 0.05, FDR < 0.05) ( **Supplementary Table 3**)  Click here for additional data file

Paper: PMC10043594
